Paper: PMC11511497
Gene lists read by software from the paper's tables and supplementary files (Rummagene). Names were converted to human gene symbols, whatever the organism studied; row order is not kept.

Column: sensors-24-06642.nxml-Table_7-Subject_ID
Genes (14): RPS19 RPS21 RPS5 RPS23 RPS20 RPS16 RPS17 RPS26 RPS24 RPS25 PSMD1 RPS18 RPS15 RPS27
